Gene lists read by software from the paper's tables and supplementary files (Rummagene). Names were converted to human gene symbols, whatever the organism studied; row order is not kept.

Genes (7): CALCA, IL13, CCL5, IL5, TNF, IL4, IL17A
Column: 1465-9921-11-160.nxml--Unnamed_0
Caption: and chemokines in the bronchoalveolar lavage fluid (BAL) and lung homogenate supernatant (LH) (Table **1**)  Parameters measured in CRA fed and PBS fed mice 4 hours after final challenge. BAL and LH cytokines assessed by sandwich ELISA and given in pg/mLEotax-1Eotax-2IFN-γRANTESMIP-2KCIL-4IL-5IL-13IL-17TNFIL-12

Paper: PMC3016351
